Paper: PMC8106838
Gene lists read by software from the paper's tables and supplementary files (Rummagene). Names were converted to human gene symbols, whatever the organism studied; row order is not kept.

Column: 12929_2021_732_MOESM1_ESM.docx-0-Target_name
Caption: regulators of Notch receptors and ligands is available as Supplementary Information [see Additional file **1**]  Additional file 1: Table S1. Luciferase reporter assay-validated miRNAs regulating Notch receptors and ligands. Table S2. Drugs and compounds targeting Notch pathway
Genes (9): NOTCH2, NOTCH1, DLL4, NOTCH3, DLL1, JAG1, JAG2, DLL3, NOTCH4
